Source: Rummagene, which extracts columns of genes from supplementary tables. Genes are given as human symbols even where the study used another organism, and not in the table's order.

Genes (5): ARFGEF3, CEBPD, DPYSL5, KLHDC8B, MT1X
Column: BJR-13-2046-3758.139.BJR-2023-0398.R1.nxml-Table_II-Symbol

Paper: PMC11384310
